Paper: PMC3340499
Gene lists read by software from the paper's tables and supplementary files (Rummagene). Names were converted to human gene symbols, whatever the organism studied; row order is not kept.

Column: v1.xml-Table_II-Unnamed_3
Genes (19): TMPRSS15 HERC5 UBL3 LIMS2 ANK1 RORA LSAMP DLEU7 SALL3 TRAT1 SLC45A3 DISC1 FLRT2 ZIC1 BCAS1 CTNNA2 ZNF345 PLXNA4 BARHL2

Column: v1.xml-Table_III-Unnamed_4
Genes (5): HHIP PID1 MMP15 THSD4 DAAM2
